Paper: PMC12642722
Source: Rummagene, which extracts columns of genes from supplementary tables. Genes are given as human symbols even where the study used another organism, and not in the table's order.

Column: media-1.pdf-19-Gene
Genes (8): FASTK, RPN1, JAML, PLD1, RUNX2, ARL4C, KRT16, SCO2

Column: media-1.pdf-20-Unnamed_3
Genes (5): TRAF3, C19orf25, SLC12A9, FLYWCH2, ZKSCAN7
